Paper: PMC6819615
Gene lists read by software from the paper's tables and supplementary files (Rummagene). Names were converted to human gene symbols, whatever the organism studied; row order is not kept.

Column: 13046_2019_1400_MOESM3_ESM.docx-3-Name
Caption: and examined by experienced pathologists, and the clinicopathological characteristics are shown in Additional file **3**  Table S1. miR-133a-3p expression and clinicopathological features in 66 patients with breast cancer. Table S2. Sequences of primers used for RT-qPCR, plasmid construction and BSP. Table S3. Sequences of mimics, inhibitors and siRNAs. Table S4. Antibodies used for western blotting (WB), RNA-binding protein immunoprecipitation (RIP) and flow cytometry (FC). Table S5. Screening of 96 predicted targets of miR-133a-3p. (DOCX 43 kb)
Genes (96): VAT1, MYH9, MECOM, GABARAPL1, COL5A3, UBE2Q1, VAPB, GABPB2, EIF4A1, RB1CC1, SLC39A1, FTL, SF3B4, NUP160, NFAT5, CETN3, TET3, RCE1, TIMM17A, PITPNM2, SHISA5, ZBTB35, PEX5L, SMARCD1, RFFL, CNN2, EGFR, MAML1, PPP2CA, ZC3H14, TAGLN2, SACM1L, PCDHGA1, EDEM1, MTMR4, TRAM2, PPP2CB, ACAT2, NDRG1, SEPHS2, TM9SF3, SEC61B, CAP1, GNB4, EXD2, TMEM167A, ARHGDIA, BNIP3L, ENC1, HS2ST1, VIRMA, FHIP2A, PTBP1, RAP2C, RARB, MEIS2, ZC3H11A, GPM6A, TMOD3, PTBP3, RBPJ, ANKRD28, PPP2R2D, SFXN5, SNRK, LASP1, DOLPP1, DUSP1, SGPP1, JAZF1, FOXQ1, PEAK1, BAZ2A, MEIS1, PLEKHA8, LANCL2, NUP153, KPNA6, FOXC1, CMTM6, ANKRD12, PIK3C2A, CDK13, MSN, SLC30A7, STXBP6, VKORC1, PFKFB3, SESN1, FAM117B, AFTPH, BTBD3, SGTB, AFAP1, RAPH1, BICC1
